Paper: PMC2954788
Gene lists read by software from the paper's tables and supplementary files (Rummagene). Names were converted to human gene symbols, whatever the organism studied; row order is not kept.

Column: pone.0013385.s006.xls-WT_Amyg_0hr-Unnamed_1
Caption: at least a ±1.5 fc relative to baseline at one or more time points (**Table S5**)  ±1.5 fold change gene list for the amygdala. The table lists all the genes in the amygdala that show at least a ±1.5 fold change relative to baseline at each time point after CF learning.(0.14 MB XLS)  Click here for additional data file
Genes (66): FBXO5, HSPA8, CBLN1, PRLR, DNAJC13, FAP, OR1A1, ADAMTS3, TTR, SULF1, F5, UGT8, SCN7A, PLA2G2C, PBX3, CDKN1B, LBP, SYTL5, CLDN1, CD55, OTX2, VAMP8, EGLN3, WFDC2, TNS1, RBP1, CDKN2B, IL12A, SERPINA3, ENTPD3, PPP1R12B, PVALB, SLC5A7, RXFP1, CLDN2, RASD2, STK11IP, SCN2A, SOSTDC1, MME, ENPP2, MAFG, DRD1, IFIT3, PERP, KCNE2, PRDM2, TRIO, IRX3, FOS, ANKRD1, GCM1, APCS, KL, CYP2J2, TAC1, ZNF624, CSF3R, NPR3, CLIC6, CA12, FRMD6, MGP, CRH, GALR1, COL8A1

Column: pone.0013385.s006.xls-WT_Amyg_1hr-Gene_Symbol
Genes (38): COL8A1, EGLN3, ENPP2, TTR, DNAH3, SYTL3, FAP, VAMP8, GPX8, HAMP, EGR2, DYNLRB2, NPR3, OR1A1, KCNE2, WFIKKN2, KL, PVALB, LBP, SOSTDC1, PRLR, RNASE12, F5, SULF1, PMCH, OTX2, HSPA8, SOX1, TNS1, WFDC2, GADD45B, IGFBP2, RBP1, HTR2C, CLIC6, CLDN2, PTPN3, MIA

Column: pone.0013385.s006.xls-WT_Amyg_48hr-Gene_Symbol
Genes (204): SYT10, VPREB3, GLRX3, FKTN, LSM5, SPOCK3, IQGAP3, CFLAR, DNAH3, CHORDC1, LILRA6, EMB, SLCO1A2, MCHR1, PCP4L1, PLIN4, TRIO, NTF3, ARHGDIB, RBP3, GAL3ST1, EPX, IL13, CHRM4, ISG20, MGAT4A, RILP, API5, TNFAIP6, SLC38A1, SOCS6, DNAJB9, EFNA5, CES5A, MMP9, CNN3, KRT17, CD3E, PHGDH, MEIS2, GABRG1, ATOH7, STK11IP, SULF1, ITGB4, DNAJC13, PCBD1, PRF1, CYP26A1, IFNL2, APOA5, UBE2I, PRLR, MSI1, GBE1, GRIK1, MYBPC3, KL, STRN, CDC42EP3, F12, G6PC3, TRIM5, RASD2, CARD11, TAC3, CRH, POU4F3, AVIL, DEF6, LEFTY1, COL9A3, WFDC2, PRKAR2A, STAG2, CHMP1B, TAF1A, PROS1, RHOH, LAMP2, COL8A1, ADAMTS3, HTR2C, SLC35A3, UBN1, GPX8, ABCG2, MME, CP, TTF1, PIGR, TWIST2, SDS, IMPDH2, COL3A1, LZTFL1, CARHSP1, FYB1, ZC3H12C, CBFA2T3, HAMP, TTN, HDAC8, SRSF3, FAP, NRTN, UMOD, MEGF6, MINDY2, CLDN1, TNFRSF25, TP63, TLE4, SNX6, F5, DGKZ, ASPN, RYBP, PPP4R2, SMURF2, USP1, MGAT2, CRYBB2, NKX6-1, KCNE2, SLC12A3, SCARB2, HLA-B, CDC42EP4, ZNF624, HMGN2, TDO2, RGS9, PRDX1, DLX2, CYP2J2, ATF3, BMI1, RPS6KA5, PBX3, UGT8, RASGRP2, LEFTY2, CDKN2B, OR1A1, STX11, TAC1, PROX1, ITGA6, TAF13, CD55, DSP, DRD1, ZBTB12, ENTPD8, SYTL5, PRIM2, KLK2, TTR, ARHGAP10, CAPZA1, RIDA, ENPP2, UXT, RBL1, ATP7A, SCN2A, SSH2, KCNQ4, RAB3D, RNASE1, MAFA, ROCK1, IL9R, OPRK1, ALOXE3, ADCY5, LHX2, CEP290, PAK4, MAFG, HOXB9, SETD2, TNS1, RBPJ, PDE10A, RAI14, CLIC6, GAL, MAML2, PTPRC, ASGR2, TEAD3, NOVA1, RBMS1, VAMP8, TRPM8, GHR, NTS, IRX3, ANKRD1, SUMO1, SFRP5, OTX2

Column: pone.0013385.s006.xls-WT_Amyg_1wk-Gene_Symbol
Genes (236): TLE4, MGAT4A, OPLAH, ERBB2, PAWR, TRIM5, CHORDC1, RAB15, PDE10A, RIPK4, MAFG, RASD2, SLC2A4, CD3E, TRIO, LEFTY2, PLIN4, DRD4, RHOQ, ETF1, IFIT3, DIAPH3, UTS2, GABRA5, CXCR3, ATAD2B, KCP, CRH, ITGA7, GAL3ST1, LIF, RDH16, HAMP, LMNB2, NMU, UHRF1, UXT, HTR3B, LSM5, MSX2, CYP3A4, SYTL5, FFAR2, SLC4A1, GNRH1, RARB, RHOH, TICAM1, MYH6, RAD17, IL12A, SCN2A, SNX6, SEMA3E, RXFP3, IFNL2, CHMP1B, IHH, CYP24A1, VEGFD, MINDY2, TAC1, FSCN2, CDC42EP3, STRN, PDCD1, SFTPD, TBC1D10A, REM1, RRAD, TFF2, GPT2, OVOL1, PIK3R1, PHLDA1, PCDH12, FOXP1, NKX6-1, PTPN3, RAB18, CHRM4, COL11A2, FITM1, CCNO, PPP2R5C, OR10H3, RGS13, LY86, SERPINB1, E2F3, DRD1, DNAJC13, MME, CD55, YKT6, RALA, KLRB1, DNAJC15, ABCG8, ME2, SRSF10, TLK2, MGAT2, ISG20, CDKN1B, OR1A1, SCN4B, BMI1, PCP4L1, MCHR1, USP1, CEBPE, ATP6V1G3, ASB9, PAK4, PBX3, MVP, WNT6, DEF6, CDKN2B, SLC22A7, MOGAT2, ADAMTS3, ABCD2, POU4F3, OR8D4, FOXA1, PRDM2, CDX2, STK11IP, HOXB9, TUBB1, EIF4E, POLR2I, CHST13, SMTNL1, GCM1, GNPNAT1, KCNQ4, HLA-E, RTP2, ELMOD1, EVX1, PIWIL1, DLX2, KHDC1, APOA5, COL3A1, CLDN9, STX11, ASGR2, MAP2K6, FOXP2, MYO1B, ADAMTS7, FBXW12, CA4, USP24, UCK2, RBMS1, CASP9, ITGAL, GNAL, F12, BHLHE23, SRSF3, SUMO1, ITGA6, UBN1, HMGN2, HMGA1, BHLHE41, NGFR, PINX1, GFI1B, NKX2-8, IFNAR2, FKTN, ANKRD1, HLA-DRB1, PTPN7, IFITM3, PRIM2, PDE1B, SLC38A1, IKZF3, RNASE1, ATOH7, IMPDH2, FGF22, LZTFL1, RNGTT, ADRB1, COL9A1, PAX7, MYBPC3, RGS9, ACTR6, TRPM8, PKN2, SLC35A3, NPPC, ALPI, RORC, EXOSC5, FOS, NEUROD6, GFRA3, COL9A3, LILRA6, CDC6, HLA-B, ARHGDIB, MEIS2, RASGRP2, TMEM68, GLRA3, LY6D, PAK2, DNAJB9, HSD17B2, AMBP, SRD5A2, RABEP2, IRX3, MEGF6, RRS1, GDF15, KDM6A, TRIM13, EIF2S1, UGT8, BEAN1, SSH2, DNAH10, ARL6IP6

Column: pone.0013385.s006.xls-DKO_Amyg_0hr-Gene_Symbol
Genes (46): TAF13, MYCBP, VAMP8, MTFMT, LDHAL6B, CLDN2, SULF1, HAMP, ABCG2, CD1D, TTR, KL, KRT17, HSPA8, F5, NPR3, KHDC1L, KIR3DL3, DNAJB9, MINDY2, SOSTDC1, ADAMTS3, RDH16, TCP1, CLIC6, KCNE2, RBP1, SUOX, CHMP1B, CASP8, A2M, OTX2, LBP, PPP2R5C, SRSF3, S1PR5, GRM8, MYL1, TIPARP, ALG3, OR1A1, VAMP7, SOCS6, NTS, ENPP2, PRLR

Column: pone.0013385.s006.xls-DKO_Amyg_1hr-Gene_Symbol
Genes (34): UHRF1, PKP2, IMPDH2, EGR2, APOC2, TBR1, VAMP7, MYL1, SFN, PTGS2, CA5B, CHRNA5, SATB2, CYP3A43, VEGFD, ARL5B, TAF13, NEUROD6, DDX42, SAP30, NMBR, HAMP, ABCG2, GAL, SRSF3, PTPN3, TIPARP, TOX4, HSPA8, NR4A2, GBP6, UST, KRT17, PLCZ1

Column: pone.0013385.s006.xls-DKO_Amyg_48hr-Gene_Symbol
Genes (86): KRT17, TAL1, KCNK6, FBXO31, SF3A1, ALPP, ACVR1C, RAB11FIP5, KLK2, DCN, SCN7A, DNAH10, GRIN2A, MPST, FEZ2, MYL6B, SP1, ANXA11, MYL1, PRLR, DAP, SCD5, SLC16A10, MYOM1, REST, KIT, MGP, IQGAP2, VAMP8, PMAIP1, SULT1A1, F5, NOD1, FLT4, BLOC1S4, HFE, PMS1, CHAF1A, OXCT2, MYF5, HEY2, KHDC1L, ENPP2, KCNA1, MAFA, EEF2K, CYP1B1, CHRNA9, LSM5, PCGF3, NTF3, PTPN3, EPHB3, ATP6V1G3, TCEA3, CNTFR, GUCY2C, HMGN2, CCND1, GSTM4, CASP8, GADD45G, HACD2, APCDD1, PLA2G2C, CD14, USF1, TPM4, OR1A1, ARFGEF2, PTGDS, CDH12, IFIT3, MYO1D, ALDH16A1, KCNE2, PRKAB1, IGFBP3, ARHGEF5, KL, PCGF1, IGFBP5, TRPC4, SERPIND1, CTNNA3, FCGR3A

Column: pone.0013385.s006.xls-DKO_Amyg_1wk-Gene_Symbol
Genes (73): LY96, ABCG2, GRP, SRSF3, RLN2, KRT6A, PIK3C2A, CENPC, PTPN3, HACD2, CRABP1, TIPIN, HIBADH, EIF2S1, FZD10, RGS20, WNT9A, CHMP1B, TRIO, DNAJB9, CYP17A1, SYNGAP1, KRT17, UHRF1, CA5B, CHRNA5, LPP, VAMP7, RDH16, UXT, CBR3, RAB5B, PRRX2, DPAGT1, ADAMTS3, TAF9B, SRD5A2, BMP2, CHST13, CAMK4, ARL6IP5, PRDX1, TAC1, NTS, SOCS6, DIPK1A, MYCBP, RWDD2A, SNRPD3, DDX20, SPA17, HSPA8, HMGN3, BNC1, IMPDH2, UBE2V1, SOX2, JAG2, ITGAE, EGLN3, RRS1, ACTR6, APOD, CNN3, OAS1, PLN, NEUROD6, ASCL2, TOX4, S100A6, GNPNAT1, PTGS2, CASP1

Column: pone.0013385.s007.xlsx-WT_Hipp_0hr-Unnamed_1
Caption: ±1.5 fc relative to baseline at one or more time points (Table S5 and **S6**)  ±1.5 fold change gene list for the hippocampus. The table lists all the genes in the hippocampus that show at least a ±1.5 fold change relative to baseline at each time point after CF learning.(0.06 MB XLSX)  Click here for additional data file
Genes (14): LSM5, BIRC3, POLR3E, CBX8, GPR4, NTS, CDC42EP3, PTBP1, TRH, HSPA8, CYP2C8, LUM, EGR2, JUNB

Column: pone.0013385.s007.xlsx-WT_Hipp_1hr-Gene_Symbol
Genes (70): FOXD1, TAF2, CPM, RNF138, PLK1, IDE, SRSF3, PRKAR2A, ZDHHC2, PSMD5, BCL6, SCLT1, NEUROD1, SSH2, PRDX4, MGAT4A, GNG5, ALDH1A2, ACTR6, HSPA8, CRABP2, RAD17, SGK1, ARL5B, PTGDS, ZNF624, TRPC4, ODC1, CHORDC1, PNPLA8, TAF5, POLR3E, LSM5, TRAPPC2, HAMP, RSRC1, SNX1, TXNIP, SCN2A, NME5, EGR2, PPP1R3C, ACOT9, LPP, KBTBD8, SYT10, ORC2, GTF2E2, POLR2K, CYB5R4, MERTK, ARHGAP5, IFIT3, TWF1, TFF2, PTBP1, PLEKHA2, CRNKL1, ADAMTS3, IMPDH2, GJB2, PPP4R2, BIRC2, ZC3H12C, UBE2W, P4HA1, TRIM13, PEX11A, NUAK1, CD38

Column: pone.0013385.s007.xlsx-WT_Hipp_48hr-Gene_Symbol
Genes (84): HPCAL1, SRSF10, RAD17, GMFG, LDB2, MED31, PENK, KL, ENPP2, SMARCA1, CRHBP, GZMH, PCSK1, MED10, TRHR, TTR, TAF4B, SOSTDC1, MGP, TRIM5, SRSF3, MEIS2, CPNE8, TTC39B, NR2F2, NUCLEOLIN, POLR2F, HCN1, SSH2, PTBP1, DPP10, PNPLA8, ATP2B4, TAC1, IMPDH2, KCNH7, SEMA3A, SKP1, MED21, TOX4, CLIC6, F5, PCDH18, FABP3, PDE1A, KCNE2, RMI1, HACD2, CNN3, SERPINA1, MGST3, RND3, GRM8, OR1A1, CRIP2, LSM5, SAT1, ETV1, PCDH10, HSPA8, PRLR, ZDHHC2, POU3F2, CAMK2D, TAF12, GABRG1, USP46, S100A10, KBTBD8, GABRG3, NTS, SF3B4, GRP, CADPS2, LUM, ALDH1A2, GABRA3, UBAC1, CHRNA5, SCN2A, RBM7, GPX1, SLC4A3, POLR3E

Column: pone.0013385.s007.xlsx-WT_Hipp_1wk-Gene_Symbol
Genes (31): PRLR, ENPP2, KCNE2, IFIT3, KBTBD8, RAB18, ROPN1L, TTR, RCHY1, SLC17A6, NKX3-1, CYP2C8, CFH, SULF1, F5, HTR2C, PTBP1, HSPA8, CLIC6, SOSTDC1, GAL, EGR2, MGP, DCSTAMP, CALB2, LUM, TSSK1B, CARHSP1, TFAP2D, MIA, SEMA3A

Column: pone.0013385.s007.xlsx-DKO_Hipp_0hr-Gene_Symbol
Genes (9): TNNT1, GCKR, UXT, SPRR2B, HAMP, ZNF624, NTS, GRP, CARD6

Column: pone.0013385.s007.xlsx-DKO_Hipp_1hr-Gene_Symbol
Genes (35): MR1, NTS, SOSTDC1, ABCA4, OTX2, CRABP2, KL, SSH2, ACAA2, HTR2C, CLIC6, GCH1, ZNF624, LBP, CARHSP1, HSPA8, CLDN2, SLC16A2, F5, CKLF, RSPH1, WFIKKN2, KCNE2, RBP1, SULF1, LCN2, HIC1, IL1R1, EMB, CLDN1, EGR2, TTR, WFDC2, PRLR, ENPP2

Column: pone.0013385.s007.xlsx-DKO_Hipp_48hr-Gene_Symbol
Genes (52): UXT, GRP, ACE2, AQP1, NTS, CLDN1, LRRC23, LOX, KL, LBP, EMX2, F5, SOSTDC1, DEFB1, TFF2, GPX8, HTR2C, SLC16A2, LEPR, IQUB, NPR3, TNFSF9, PRKCD, PCOLCE, ABCA4, CLDN2, ENPP2, PRLR, EMB, LGALS1, SULF1, KRT8, CYSLTR1, RDH16, SYNE2, MSX2, CD55, KCNE2, RBP1, WFDC2, WFIKKN2, TRPV4, CLIC6, COL8A1, ACE, MYC, ESM1, TRIM13, NES, TTR, SYTL3, OTX2

Column: pone.0013385.s007.xlsx-DKO_Hipp_1wk-Gene_Symbol
Genes (58): KL, CCNE2, SLBP, GPX8, MYOF, IGFBP2, COL8A1, FAP, DDX3X, MGP, SGMS2, NTS, EMB, SCN2A, IQUB, LBP, UXT, WFDC2, CLDN1, ABCA4, MINDY2, NXPH3, F5, CLIC6, PTPN3, PRLR, HLA-DQA1, SSH2, RBP1, TIMP1, OTX2, AQP1, LDB2, WFIKKN2, SYTL3, SULF1, RND1, LGALS1, SOSTDC1, KRT8, ENPP2, SYNE2, ZNF624, PAIP1, CLDN2, RXFP1, SRPRA, TTR, ACE, DNAJC13, HTR2C, IFIT3, LUM, GNPNAT1, MIXL1, AQP8, KCNE2, ICOS

Column: pone.0013385.s009.xls-WT_Cluster_1-Table_S8
Caption: time and according to whether they showed up or downregulated gene expression (Fig. 3; **Tables S8**)  Amygdala gene cluster list. The table lists the genes represented within each cluster in the amygdala.(0.26 MB XLS)  Click here for additional data file
Genes (65): EPX, UMOD, MMP9, TRPM8, CCDC120, CHRM4, KLK15, MSI1, TNFRSF25, ANKRD33, ENTPD8, ISM2, CPZ, LILRB3, KRT71, KRT83, MIP, SLC12A3, TCP11, CELA3A, TRAPPC6A, OASL, NKX2-6, LHX2, ITGB4, RAB3D, PIGR, CLDND2, SHMT1, HOXB9, ARHGEF10L, PAK4, DUOXA1, SLC51A, DSP, ALOXE3, DMRT2, LAD1, DMRTA1, SFRP5, MCHR1, HES3, FCRL5, POU4F3, EVA1A, RNASE1, LCN9, RILP, RBP3, NRTN, ISL2, LY6G5B, AVIL, IL9R, CYP26A1, PLEKHG4, CRYBB2, IL13, GALNT15, ORAI2, DUSP29, KRT17, OSBPL5, PRF1, DHRSX

Column: pone.0013385.s009.xls-WT_Cluster_2-Gene_Symbol
Genes (89): RSPO4, CDKN2B, SEC31B, SPON2, DLX2, TRIM52, F12, EXOSC5, COL11A2, COL9A1, IRX3, PRH1, KLK1, CES5A, LGSN, TEX19, STK11IP, PLCXD1, ALX3, CD3E, MYBPC3, EGFL8, SLC22A7, ABCG8, TMEM82, QRFP, KRTAP17-1, KLK4, ACTR5, WNT6, SLC2A4, CTRC, CSF3R, COL4A5, MAGEA10, INTS5, CEBPE, SDS, CTRB1, FGF22, MAFA, NGFR, GCM1, HGFAC, RIPK4, UPK2, ATOH7, LCE1B, ANKRD1, HOXA4, TSSK6, KCNQ4, ENTPD3, PLAC1, TAAR5, CDC42EP4, COL14A1, PODNL1, TBC1D10B, ESPNL, DACT3, SLC4A1, IQGAP3, TEAD3, LINGO4, ACTRT3, ATP8B3, TNS4, GFRA3, SFTPD, LCE3B, SMTNL1, HCAR1, GFOD2, NHLRC1, PRM3, TMEM171, ALPK1, MRGPRE, TBC1D10A, ADGRG3, ADAMTS7, KLF17, RTP2, LMNB2, VWC2, KCTD19, ZMYND15, VMO1

Column: pone.0013385.s009.xls-WT_Cluster_3-Gene_Symbol
Genes (58): CCNO, HSD17B2, ITGA7, GDF15, BTNL9, PLA2G10, FOXA1, RRAD, MSX2, CAPNS2, HIC2, GFI1B, CDRT4, DRD4, HMGA2, RABEP2, EVX1, CLEC4F, TRIM15, TUBB1, LCE3A, C1QL4, CDR2L, SLCO2A1, TMEM61, PAX7, SLC26A9, RXFP3, GPR157, HTR3B, CDCP2, C1QL2, CDC6, SPAG5, DBX1, IKZF3, NKX6-1, PDCD1, CHST3, RHOH, ILDR1, COL3A1, SRD5A2, MYH6, ANO7, TFF2, FFAR2, KRT76, HOXD4, UHRF1, PCDH12, ADGRD1, OPLAH, KCNK5, GAL3ST1, PLIN4, TEX22, KRT23

Column: pone.0013385.s009.xls-WT_Cluster_4-Gene_Symbol
Genes (21): CYP24A1, BHLHE23, REM1, APOBR, KCTD7, PAPLN, NPPC, PAWR, CDX2, SLC4A11, ALPI, ATP6V1G3, SLC28A3, ITGAL, OVOL1, PIWIL1, IL12A, NMU, CXCR3, LY6D, ERBB2

Column: pone.0013385.s009.xls-WT_Cluster_5-Gene_Symbol
Genes (38): LCT, PGC, SYNPO2L, RORC, SOX1, KISS1, FCMR, ASGR2, CLDN9, KRTAP5-3, APOA5, LEFTY2, KRTAP5-1, PXT1, POPDC3, FOXI2, ZBTB12, GOLT1A, PTPN7, COL9A3, LIF, DEF6, MVP, AMBP, CCDC63, RDH16, FSCN2, ASB9, ISG20, CASP9, SLC25A45, CARD11, URAD, TWIST2, FTHL17, ADAMTS14, KCP, ADRB1

Column: pone.0013385.s009.xls-WT_Cluster_6-Gene_Symbol
Genes (33): ACTR6, DUS4L, SYT10, TARS3, CCNYL1, PPP4R2, CRH, CHORDC1, SRSF3, KLHL1, LARP4, RARB, GPBP1, TAC1, GNAL, ETAA1, STARD6, GHR, TCEAL6, BMI1, PRRG3, TMEM68, RGS9, PLD5, TMEM126B, TLK2, THAP2, PMCH, MGAT4A, PRDX3, DDX20, PTCHD1, RPL22L1

Column: pone.0013385.s009.xls-WT_Cluster_7-Gene_Symbol
Genes (43): TNFAIP6, RABL2A, ROCK1, PRKAR2A, SNX6, RNPC3, SOCS6, CDC42EP3, GLRX3, TAF1D, EFNA5, ADCY5, RGS2, TBC1D12, CHMP1B, RIDA, GAL, API5, UTP18, RPS6KA5, AP1S2, ADGRL4, TAF1A, ASPN, SPOCK3, PTPRC, ABCG2, SCARB2, KAZALD1, HSPA13, GPR101, RPS6KA3, HDAC8, ZZZ3, PNP, BTD, SLC25A40, PPIP5K2, GRIK1, MIA2, ELP4, MYNN, LIN28B

Column: pone.0013385.s009.xls-WT_Cluster_8-Gene_Symbol
Genes (57): KCNK9, RASGRP2, LSM5, SYT14, OSGEPL1, GBE1, DRAM2, FKTN, MME, PCDH11X, SFT2D2, DNAJC15, TLE4, RAI14, DNAJB9, NABP1, SNX25, SENP8, DRD1, SPATA7, TMCO5A, ME2, KLHL13, MAPDA, ECHDC1, CEP70, SLC9A6, SUMO1, LAMP2, PLCXD3, CCDC90B, PHLDA1, SLC35A3, LY86, TMX3, RXFP1, PRIM2, SFXN4, FUNDC2, PBX3, RAB15, PWWP3B, STRN, CBLN1, CFLAR, PCBD1, TOX4, OFD1, CD24, RASGEF1B, KLHDC1, SCN4B, STAG2, SLITRK6, USP24, PCDHB7, CD55

Column: pone.0013385.s009.xls-WT_Cluster_9-Gene_Symbol
Genes (46): ARHGAP10, OSBPL8, PIK3R1, VEGFD, PAK2, RHOQ, DEGS2, NUDT10, RAD17, ATG4C, ZBTB25, PRRG4, E2F3, RAB18, ARHGDIB, GPATCH1, IMPDH2, ARL6IP6, RPGR, ETF1, TRIM13, PKN2, RALA, MYO1B, SLC25A32, KDM6A, PDE10A, TRMT5, PDE1B, UBE2H, EPYC, ZFP62, NEXN, RNGTT, CEP95, YKT6, MGAT2, UBN1, SYNJ2BP, IFITM3, RRS1, HINT3, USP1, ITGA6, MUC15, SAP30L

Column: pone.0013385.s009.xls-DKO_Cluster_2-Gene_Symbol
Genes (42): IMPDH2, GNPNAT1, ETAA1, ECHDC1, MYNN, RBM11, CHRNA5, MTHFS, S100A6, MTERF2, RPS11, TMEM60, CENPC, ABCG2, TMEM126B, SOCS6, CAMK4, ISCA2, ELP4, RCBTB2, DPAGT1, HMGN3, CHMP1B, CIART, SRSF3, EXOSC3, MYCBP, TRIM59, PRKAA1, EGLN3, EIF2S1, ARL5A, AP1S2, RGS20, BEX1, TOX4, ZNF280C, DNAAF11, ACTR6, DDX20, TSHZ2, CBR3

Column: pone.0013385.s009.xls-DKO_Cluster_3-Gene_Symbol
Genes (15): SLC35E3, DNAJB9, HIBADH, HERC4, PTGS2, GALC, SPINK8, NEUROD6, IL18, DAP, FEZ2, ALG14, BMP2, VAMP7, GRM8

Column: pone.0013385.s009.xls-DKO_Cluster_4-Gene_Symbol
Genes (27): NTF3, OSBPL7, PLA2G2C, ITPK1, DZIP1L, ALDH16A1, APCDD1, KRT79, CNTFR, RNF43, IGFBP3, THSD4, CTNNA3, BLOC1S4, CHRNA9, SP1, MAFA, SLC46A3, NOD1, WDR59, HEY2, FLT4, MPST, KCNK6, TEX22, MYL6B, TRMT10A

Column: pone.0013385.s009.xls-DKO_Cluster_5-Gene_Symbol
Genes (25): SLC16A6, CLIC6, KCNE2, RBP1, SCN7A, CDH12, DSCAML1, RRP12, ENPP2, IQGAP2, TRPM3, CRYM, HFE, PCOLCE2, CLDN2, PTGDS, CAB39L, VAMP8, ITGA8, LBP, DYDC2, FBXO31, IGFBP5, FOLR1, OTX2

Column: pone.0013385.s009.xls-DKO_Cluster_6-Gene_Symbol
Genes (15): MGP, SF3A1, FBXO34, PCDHB12, CHAF1A, SULT1A1, PCGF3, PRKAB1, IFNA2, CD14, PMS1, NEDD1, PNMA1, GRIN2A, EPHB3

Column: pone.0013385.s009.xls-DKO_Cluster_7-Gene_Symbol
Genes (23): CPNE6, ATP6V1G3, BORCS5, TANGO6, MANBAL, FRMPD1, LRSAM1, ACVR1C, LRRC51, KCNA1, CYP1B1, GSTM4, XIRP1, CD248, RAB11FIP5, REST, RAPGEF5, RP1L1, PEDS1, SCD5, CCND1, TMEM63A, SURF4

Column: pone.0013385.s010.xls-WT_Cluster_1-Table_S9
Caption: to whether they showed up or downregulated gene expression (Fig. 3; Tables S8 and **S9**)  Hippocampus gene cluster list. The table lists the genes represented within each cluster in the hippocampus.(0.16 MB XLS)  Click here for additional data file
Genes (14): KBTBD8, BIRC3, CDC34, TRH, CNTN6, NAP1L3, RCHY1, RPAP3, LYSMD2, CRNKL1, SESN3, HACD2, TMEM128, MIER3

Column: pone.0013385.s010.xls-WT_Cluster_2-Gene_Symbol
Genes (34): PRDX4, PNPLA8, TAF5, BCL6, TOX4, SPINK8, PPP4R2, TAF12, TAF2, DIMT1, DSEL, BRIX1, IMPDH2, POLR2F, ZCCHC8, BIRC2, SRSF3, LRIG2, LACTB, PPP1R3C, ZDHHC2, RAD17, PPP2R3C, METTL4, SNX1, PWP1, TRPC4, PDXP, SCLT1, ARF4, HAUS1, KDM3A, EXOG, BEX4

Column: pone.0013385.s010.xls-WT_Cluster_3-Gene_Symbol
Genes (25): TTLL1, TAC1, MED31, GPX1, WFS1, CNTN3, INTS12, CADPS2, UFM1, GRM8, PEF1, MED10, CPNE8, RMI1, THRB, CDC42EP3, NPSR1, CHAC2, PCSK1, SMARCA1, MED21, TUBD1, ZBTB1, PDE1A, ZCCHC12

Column: pone.0013385.s010.xls-WT_Cluster_4-Gene_Symbol
Genes (31): NELL1, RESP18, LYPD1, CRHBP, HCN1, NECAB1, DPP10, TMEM130, RND3, ADGRL2, UBAC1, NR2F2, ANKFN1, CHRNA5, LENG9, GABRA3, IL1RAPL2, KCNJ14, RGSL1, MGST3, ASTN2, MRPL47, GABRG1, SAT1, CRIP2, RPL14, SEMA3A, KCNH7, NDST3, PCDH10, WDR12

Column: pone.0013385.s010.xls-WT_Cluster_5-Gene_Symbol
Genes (28): LARP4, HMGN5, RSRC1, PEX11A, NME5, GTF2E2, DHX33, STYX, PLEKHF1, SGK1, RNF138, CNIH4, HPCA, TXNIP, MERTK, ORC2, UBE2W, P4HA1, CHORDC1, ARL5B, PRKAR2A, COQ10B, GNG5, NEUROD1, IDE, MGAT4A, ECHDC1, ODC1

Column: pone.0013385.s010.xls-WT_Cluster_6-Gene_Symbol
Genes (15): CCNYL1, USP46, GPRASP3, NETO2, WDR17, HMGB1, CAMK2D, RBM7, SKP1, S100A10, BEX1, CDH19, ATP13A3, ETV1, ATP2B4

Column: pone.0013385.s010.xls-DKO_Cluster_1-Gene_Symbol
Genes (6): ZBTB1, PCDHB3, THAP2, PAIP1, EID3, MITD1

Column: pone.0013385.s010.xls-DKO_Cluster_3-Gene_Symbol
Genes (8): EMX2, VPREB1, MYC, CD55, KRT8, TFF2, CYSLTR1, IFNA14

Column: pone.0013385.s010.xls-DKO_Cluster_6-Gene_Symbol
Genes (11): CLDN2, FREM1, SLC2A12, CLDN1, HTR2C, PCOLCE2, ACAA2, MR1, SOSTDC1, F5, TTR

Column: pone.0013385.s010.xls-DKO_Cluster_7-Gene_Symbol
Genes (19): MIXL1, IQUB, RBP1, AQP1, OTX2, ICOS, ADGRG6, ACE, FAP, LGALS1, CAB39L, STEAP1, ELOVL7, CALML4, TEX19, LRRIQ1, AQP8, COL8A1, LUM

Column: pone.0013385.s010.xls-DKO_Cluster_8-Gene_Symbol
Genes (24): MSX2, DRC7, SGMS2, KCNE2, ABCA4, WFDC2, TRPV4, LEPR, LRRC23, PRLR, PCOLCE, CLIC6, SYTL3, KL, SLC31A1, LBP, NES, TRPM3, EMB, FOLR1, CFAP65, ENPP2, NPR3, SULF1
